Paper: PMC7414197
Source: Rummagene, which extracts columns of genes from supplementary tables. Genes are given as human symbols even where the study used another organism, and not in the table's order.

Column: 41598_2020_70163_MOESM5_ESM.xlsx-Supplementary_Table_S4-Unnamed_1; 41598_2020_70163_MOESM2_ESM.xlsx-Supplementary_Table_S1-Unnamed_1
Caption: were imaged and analyzed by SONICC at 48 h p.i. (Fig. 6, Supplementary Table **S4**)  Supplementary Table S4
Genes (24): ST13, NUPR1, PCBD1, ELF5, RGS17, YES1, MED9, BLID, MXD4, MZT1, FYN, SECISBP2, ZNF85, ELOF1, RABL2B, RGS4, PCM1, SURF6, GCHFR, TMCO6, ARHGEF18, CDC34, RBM45, NR1I3

Column: 41598_2020_70163_MOESM2_ESM.xlsx-Supplementary_Table_S1-Unnamed_2
Caption: proteins in Gateway donor clones were transferred into the pIEx expression vectors (Supplementary Table **S1**)  Supplementary Table S1
Genes (29): NR1I3, ZNF85, CDC34, FYN, MLF2, ARHGEF18, RGS4, BLID, RGS13, ELOF1, SECISBP2, YES1, TMCO6, ST13, ELF5, SURF6, RGS17, RBM45, PCBD1, STAT4, RABL2B, WWTR1, MOBP, PCM1, MED9, MXD4, GCHFR, MZT1, NUPR1

Column: 41598_2020_70163_MOESM4_ESM.xlsx-Supplementary_Table_S3-Unnamed_1
Caption: 6 for pIEx-nGST, 6 for pIEx-nHFH, and 5 for the pIEx-NcoI-cHalo vector (Supplementary Table **S3**)  Supplementary Table S3
Genes (15): ELOF1, WWTR1, BLID, RABL2B, NUPR1, MLF2, RBM45, GCHFR, RGS4, NR1I3, ELF5, PCBD1, ARHGEF18, RGS17, MXD4

Column: 41598_2020_70163_MOESM3_ESM.xlsx-Supplementary_Table_S2-Unnamed_1
Caption: parallel protein expression from each pIEx expression vector was demonstrated by SDS-PAGE (Supplementary Fig. **S2**)  Supplementary Table S2
Genes (26): FYN, PCM1, CDC34, SURF6, MZT1, YES1, RGS17, RGS4, ARHGEF18, NR1I3, GCHFR, ST13, SECISBP2, RBM45, NUPR1, MED9, ELF5, WWTR1, BLID, ELOF1, ZNF85, PCBD1, MLF2, MXD4, TMCO6, RABL2B
